Paper: PMC10652591
Gene lists read by software from the paper's tables and supplementary files (Rummagene). Names were converted to human gene symbols, whatever the organism studied; row order is not kept.

Column: 13040_2023_349_MOESM1_ESM.xlsx-LGG_1110_DEG-Input_genes_in_autoencoder_with_p-value_of_univariate_cox_regression_analysis_for_LGG_subtyping
Caption: Deregulated gene expression and aberrant methylation are the hallmarks of human cancer [**1**]  Additional file 1: Supplementary Table 1. List of input features in autoencoder
Genes (1039): A4GALT AAMP AARS1 ABHD2 ABI1 ABLIM1 ACAP3 ACBD5 ACCS ACO2 ACOT11 ACTN4 ACTR1A ACTR3 ACVR1C ADAM8 ADAMTS12 ADAMTSL3 ADAMTSL4 ADAR ADAT3 ADD3 ADGRF3 ADGRL1 ADGRV1 ADIPOR2 ADM ADORA2B ADPRHL1 ADRA1B ADRA2A ADRA2B ADRA2C AGPAT1 AJAP1 AJUBA AKAP11 AKT2 ALDH2 ALDOA ALDOB ALS2CL ALX3 AMIGO2 AMOTL2 ANG ANGPT1 ANKEF1 ANKRD11 ANKRD45 ANPEP ANXA2R ANXA5 AP2B1 APBB1 APBB2 APC2 APEX1 APLP2 APOBEC3C APOE ARF4 ARFGAP2 ARHGEF17 ARHGEF28 ARHGEF39 ARHGEF4 ARHGEF7 ARID3A ARL6IP1 ARMC2 ARSJ ASIC3 ATCAY ATG13 ATP1A1 ATP1A3 ATP1B2 ATP23 ATP2A3 ATP5F1C ATP5MC2 ATP6V0A1 ATP6V0E2 ATP6V1G2 ATP8A1 ATP8B1 ATP9A ATXN10 AUNIP B2M B3GALT1 B3GAT1 B4GALT5 B9D2 BAG6 BAIAP2L2 BARD1 BASP1 BATF3 BAZ1B BCL2A1 BCL3 BCO1 BEAN1 BICC1 BMERB1 BNIP3L BORA BRCA2 BST1 BTF3 BUB1 C11orf52 C18orf32 C1QL1 C1orf198 C1orf53 C1orf94 C20orf202 C21orf58 C5orf34 C6orf52 C6orf89 C8orf48 C9orf43 CA13 CABIN1 CABP1 CACNA1I CACNA2D3 CALD1 CALHM6 CALU CAMK2G CAP1 CAPNS1 CARD14 CASP8 CATSPERG CBS CCDC102A CCDC134 CCDC138 CCDC141 CCDC150 CCDC50 CCDC61 CCDC8 CCDC87 CCL5 CCNY CCR6 CCSER2 CCT3 CCT6A CCT6B CCT7 CD226 CD27 CD40 CD58 CD63 CDC37 CDC42 CDC42BPB CDC42EP5 CDC6 CDCA3 CDCA8 CDH2 CDH26 CDIP1 CDK4 CDKN1B CDKN3 CDNF CELSR1 CENPE CENPP CEP152 CFAP184 CFAP221 CHAF1B CHCHD2 CHD3 CHD8 CHGB CHODL CHRFAM7A CHRM4 CLDN4 CLEC2B CLEC4A CLU CMC1 CNKSR1 CNN3 CNTN1 CNTN4 CNTN6 COL22A1 COL26A1 COL5A1 COL6A3 COL8A1 COLGALT2 COPB2 CORO2B COX4I1 COX7C CPE CPED1 CPLX2 CRKL CRMP1 CRY2 CS CSF2RB CSNK1E CSNK2B CST3 CTCFL CTDSP2 CTHRC1 CTIF CTNNA1 CTNNA3 CTNND1 CTNND2 CTSB CTSF CTU1 CUBN CUTA CXCR2 CYB5R5 CYFIP1 CYP27B1 CYP2E1 CYP39A1 CYSLTR2 DAAM2 DAB2IP DAG1 DAND5 DAPP1 DARS1 DAZAP2 DDIT4 DDX17 DEPDC1B DGCR2 DIRAS3 DLG5 DLGAP2 DLGAP4 DLL3 DNAAF8 DNAI4 DNAI7 DNAJC6 DNASE1L2 DNMT3B DORIP1 DPP4 DRC7 DTNA DUSP4 DZIP1L E2F7 ECHDC3 ECSCR EDNRB EEF1A1 EEF1G EEF2 EFCAB13 EFEMP1 EFNA4 EGF EID1 EIF3A EIF3I EIF4A2 EIF4EBP2 EIF4G1 ELMO1 EMILIN2 ENOPH1 ENPEP ENTPD7 EPHA10 EPHX1 ESPL1 ESR1 ESR2 EVA1B EVC2 EXO1 EXTL3 EYA3 FAAP24 FADS1 FAIM2 FAM114A1 FAM131C FAM171A1 FAM178B FAM184B FAM20A FAM24B FAM78B FAM86B1 FASN FAT2 FAU FBLN7 FBXL16 FBXO15 FCGBP FCGRT FDPS FGF1 FHAD1 FIBCD1 FLG FLOT2 FMNL2 FMO3 FN1 FNDC3A FOLR1 FOS FOSL1 FOXD1 FOXD2 FOXF1 FOXS1 FTO FUT4 FXYD6 FYN FZD2 FZD8 GAB2 GABARAP GABARAPL2 GABBR1 GABBR2 GALNT13 GALNT3 GANAB GAP43 GATC GATM GBF1 GCH1 GCHFR GCNT1 GDF10 GDF9 GGN GHITM GINS2 GJA5 GLG1 GLIS1 GLRX2 GLUD1 GNAO1 GNB2 GNB3 GNGT2 GNS GPBP1 GPI GPM6A GPR3 GPR39 GPRC5B GPRIN3 GPT GPX3 GRAMD2B GRIA1 GRIA2 GRIA4 GRID2IP GRIK1 GRIN3A GRINA GRM6 GRN GTF3C1 GTSE1 GUCA1B H1-0 H2AC25 H2AC8 HACD3 HAS3 HASPIN HDAC5 HECTD1 HELLS HERC1 HES4 HES6 HFE HGF HHIP HIC1 HIPK1 HIPK2 HK3 HLA-A HM13 HMGCLL1 HMGCR HMGCS1 HNRNPA1L2 HNRNPA2B1 HNRNPDL HNRNPH1 HNRNPH3 HNRNPL HRH3 HSD17B4 HSF2BP HSF4 HSP90B1 HSPB7 HSPB8 HSPB9 HTRA1 HTRA3 HYLS1 ID4 IDI1 IDI2 IFT56 IGF2BP3 IGFALS IGFBP5 IGFBP6 IGSF9 IL20RB IL2RB IMPDH2 INHA IQCC IQCH IRF6 ISG20 ITGAV ITGB1 ITM2B ITPK1 ITPRID2 JPH4 KAT7 KATNAL2 KBTBD11 KCNJ10 KCNJ12 KCNK4 KCNK7 KCNMB2 KCNN4 KCP KCTD14 KCTD4 KDELR3 KDM3B KIAA0825 KIF18A KIF1A KIF3C KIF5B KLF1 KLF13 KLLN KRT222 LAMB2 LAMTOR1 LARS1 LDAF1 LDHA LEKR1 LHFPL3 LIFR LIMCH1 LINGO1 LMO1 LMO4 LOX LRATD2 LRP1 LRR1 LRRC10B LRRC2 LRRC3 LRRC46 LRRC61 LSAMP LSMEM2 LSP1 LTB LUZP2 MACF1 MAEL MAGEL2 MAP1A MAP2 MAPK3 MAPT MARCKS MARCKSL1 MARF1 MATN1 MATN2 MATR3 MCFD2 MCRIP1 MET METAP2 MGARP MICAL3 MICB MIPOL1 MLEC MLIP MLLT11 MLLT6 MME MNMIP1 MOAP1 MORN1 MPZ MRC1 MSL1 MSMP MSX2 MTCH1 MTCL3 MTSS2 MTURN MTUS2 MXD4 MXI1 MYCBPAP MYH6 MYH7B MYH9 MYO1G NAP1L1 NASP NAT16 NAV1 NCAM1 NCAPH NCKAP1 NCOA4 NCOR2 NDRG2 NDRG4 NDST1 NDUFC2 NDUFS2 NDUFV1 NEK8 NEXN NF1 NFE2 NFKBIA NFKBIZ NGRN NISCH NLGN2 NME2 NMNAT3 NNMT NODAL NOLC1 NOP53 NOVA1 NOX4 NPC2 NPR1 NRDC NRL NRXN1 NRXN2 NSG2 NSMF NTNG1 NTRK2 NUAK2 NUCB1 NUCKS1 NUFIP2 NUMA1 OAT ODAD4 OGA OGDH OIP5 OLFM1 OLFM4 OLIG1 OLIG2 ONECUT2 ORC1 OS9 OSR1 OTUB1 P2RY6 P3H2 P4HB PABPC1 PABPN1 PACS1 PACS2 PAFAH1B1 PAICS PALLD PAPPA PAQR5 PARPBP PAWR PBK PBXIP1 PC PCDHA2 PCDHGC3 PCLAF PCMT1 PCSK5 PDAP1 PDE1C PDGFD PDGFRA PDIA3 PDIA4 PDLIM5 PDZD7 PDZK1 PEAK1 PEG10 PEX5 PHB2 PHC2 PHETA2 PHLDB3 PHLPP1 PHYHIPL PID1 PIGL PIK3R1 PIK3R6 PINK1 PIP4K2B PKIB PKP2 PKP4 PLAC9 PLAG1 PLAGL1 PLAU PLB1 PLCG1 PLD3 PLK4 PMP22 PNMA1 PODNL1 PODXL POLDIP2 POLDIP3 POLR3H POM121 PON1 PPA1 PPP1CB PPP1R10 PPP1R36 PPP2CA PPP2R5A PPP2R5C PPP3CA PRDM11 PRH2 PRKCA PRKCSH PRMT2 PROM2 PRPF19 PRR19 PRRG2 PRSS27 PRXL2A PSAT1 PSD PSMD4 PSME3IP1 PSMF1 PSTK PSTPIP2 PTAFR PTHLH PTN PTP4A2 PTPN14 PTPRA PTPRD PTPRS PTTG1 PUF60 PYCARD PYGB PYROXD2 QKI RAB11FIP1 RAB27A RAB6A RACK1 RAD51 RALYL RANBP17 RANGAP1 RAPGEF2 RARRES2 RASD1 RASSF4 RBBP4 RBFOX3 RBM17 RBM47 RBPMS2 RCAN3 RCC2 RDH5 RER1 RFLNA RFTN2 RGCC RGMB RGPD5 RGR RHBDD2 RHOC RHOH RINL RIOX1 RND2 RNF130 RNF187 RNF213 RNF32 RPGRIP1 RPH3AL RPL10A RPL13A RPL17 RPL23 RPL26 RPL27A RPL3 RPL39L RPL6 RPLP2 RPN1 RPN2 RPS10 RPS12 RPS20 RPS23 RPS24 RPS27A RPS29 RPS3 RPS3A RPS6 RPSA2 RRAGA RTN1 RUBCNL RUFY3 RUNDC3A RUNX2 RUNX3 RUSC2 S100A6 S1PR3 SACK1D SALL1 SALL2 SAMD11 SAP18 SAR1A SARDH SASS6 SATB1 SAXO2 SC5D SCAMP5 SCD SCG3 SCN3B SCP2 SEC16B SEC24C SEC31A SEC62 SEC63 SECTM1 SELENON SEMA6A SERBP1 SERINC1 SERPINF2 SETD5 SFT2D2 SGMS2 SGSM2 SH3BGRL3 SIGLEC1 SIRT2 SKI SKIDA1 SKP1 SLC11A2 SLC12A4 SLC15A2 SLC16A1 SLC19A3 SLC1A4 SLC25A41 SLC26A1 SLC26A4 SLC38A1 SLC47A1 SLC4A4 SLC5A12 SLC60A2 SLC67A1 SLC6A1 SLC6A16 SLC7A1 SLIT1 SMAGP SMARCC2 SMARCD3 SMOC1 SNAP91 SNN SNU13 SOCS1 SORBS1 SOX4 SOX8 SOX9 SPARC SPC25 SPDYE3 SPEF1 SPINT1 SPN SPOCK1 SPOCK2 SPON2 SPTBN5 SRGAP3 SRRM5 SRSF3 SRSF5 SSC4D ST13 ST6GALNAC2 ST8SIA5 STAT3 STPG1 STX11 STXBP1 STXBP6 SUMF2 SUMO2 SUPT16H SUSD2 SVEP1 SWSAP1 SYCP2 SYN3 SYNE3 SYNGR1 SYT14 SYTL3 SZRD1 TACR1 TALDO1 TARDBP TBC1D10C TBC1D14 TBC1D5 TBX19 TC2N TCP1 TCP10L TEAD4 TEKT3 TERF2IP TES TFCP2L1 THBD THRA THRAP3 TICRR TIMP3 TJP2 TK1 TMC4 TMEM154 TMEM182 TMEM200B TMEM217 TMEM248 TMEM59 TMEM59L TMEM74B TMSB10 TNFAIP8 TNFRSF10C TNFRSF10D TNFRSF11B TNFRSF12A TNK2 TNPO1 TNR TNS3 TOB2 TOGARAM2 TOMM20 TPM3 TPM4 TRAF3IP3 TRIM17 TRIM2 TRIM38 TRIM67 TRIO TRIP13 TRRAP TSC22D1 TSPAN3 TSPYL4 TTC3 TTYH1 TTYH2 TUB TUBA1B TUFT1 TUG1 TWIST1 TXN2 TYMP UBE2E1 UBL3 UBQLN4 UBXN1 UBXN4 ULK4 UNC13A UNC5C UPB1 UPF1 UPP2 UQCRC2 USP54 USP7 VCAN VEGFC VGLL4 VIM VNN2 VPS13D WAC WASF2 WDFY3 WDR6 WDR62 WDR86 WDR93 WNT6 WSCD1 WSCD2 WTIP XKR8 XPO1 XRCC2 XYLB YKT6 ZBTB18 ZBTB42 ZBTB47 ZC3H11A ZCCHC24 ZCWPW2 ZDHHC22 ZEB1 ZIC4 ZMIZ1 ZMYND10 ZMYND11 ZNF207 ZNF221 ZNF230 ZNF283 ZNF311 ZNF345 ZNF396 ZNF460 ZNF532 ZNF534 ZNF573 ZNF600 ZNF613 ZNF699 ZNF701 ZNF749 ZNF816 ZNF829 ZNF836 ZNF837 ZNF843 ZP3 ZSCAN20 ZSCAN22 ZSCAN5A

Column: 13040_2023_349_MOESM1_ESM.xlsx-GBM_268_DEG-Input_genes_in_autoencoder_with_p-value_of_univariate_cox_regression_analysis_for_GBM_subtyping
Caption: Deregulated gene expression and aberrant methylation are the hallmarks of human cancer [**1**]  Additional file 1: Supplementary Table 1. List of input features in autoencoder
Genes (251): ACTG1 ADAMTS12 ADAMTS6 ADAMTSL1 ADGRG1 ADRB1 AHCYL2 AK8 ANXA2 AP2B1 APBB2 ARF1 ARF5 ARHGDIB ARHGEF7 ATP6V1C2 ATP8B3 ATP8B4 BCAN BCL2L15 BDNF CACNA2D2 CALN1 CAPS2 CARD9 CAST CD276 CD5 CD59 CD63 CD81 CDKN1A CERS2 CISH CKB CLIC1 CLIP3 CNKSR1 COL11A2 COL1A2 COTL1 CSPG5 CTNND2 CTSA CTSB CTSZ DAPP1 DCLK2 DNAH7 DUSP4 DYNLT2 ECH1 EFEMP2 EFNA4 EIF4A1 ELL3 ENG ERGIC1 ESR2 EXPH5 EXT2 FCGR2A FEZ1 FLOT2 FN1 FOSL1 FUOM GDF1 GLUD1 GNAO1 GNG4 GPBP1 GPR3 GPR39 GPT2 GRB2 GRN GSTK1 HEXB HK1 HK3 HMOX1 HNRNPF HNRNPL HTRA1 ID4 IFNGR2 IGFBP3 IGFBP4 JUN KCNJ10 KCNJ5 KCNJ9 KCNMB3 KDELR3 KDM4D KIF5C LAMC1 LASP1 LDHA LGMN LIFR LIN7A LSM14A MAN2B1 MAP3K8 MAPRE1 MAPT MCF2L2 MDH2 MDK MICB MLEC MMP25 MYCN MYO1G NAPA NCAN NCKAP1 NDUFB2 NEU3 NEURL1 NFE2 NFIA NKAIN4 NOS1AP NPC2 NRBP1 NRP1 NUDT21 OLIG2 P4HB PAOX PCBP1 PCDH15 PCDHB15 PCDHGB3 PCED1B PDIA4 PHC2 PIK3CG PLCD3 PLOD3 PMEPA1 PODNL1 PPP1CA PPP1R18 PRAM1 PREPL PRF1 PRKACB PRSS35 PSIP1 PSMC2 PSTPIP1 PTAFR PTGFRN PTPN12 PTPN7 PURG PXN RAB11B RAB11FIP1 RAB6A RBBP4 RCN1 RGMA RNASEK RTF2 RUFY3 RUNX2 SAXO2 SCG2 SDCBP SEMA3A SERPING1 SGMS2 SGTA SHC1 SIRT2 SLC16A13 SLC25A23 SLC39A1 SMAD9 SMCO4 SOCS1 SOCS3 SOX2 SOX8 SPATA18 SPATS2L SPIN1 SPN SPRY2 SRPRA SRSF11 STMN1 STRA6 STX11 SYN2 SYPL1 SYT11 SYTL3 TAGLN2 TBC1D10C TBL1XR1 THY1 TIGD3 TMEM50A TMOD2 TNFAIP8 TNFRSF10A TNFRSF8 TNNI3K TNPO2 TOP2B TRIM2 TRPC3 TSC22D1 TTBK2 TTC12 TTC21A TTLL9 UBA2 UBE3D UFSP1 UGP2 USF2 VENTX VEZF1 VGLL3 VPS26B YWHAH YWHAZ ZBTB8B ZEB1 ZNF121 ZNF141 ZNF19 ZNF311 ZNF418 ZNF443 ZNF467 ZNF540 ZNF620 ZNF749 ZNF778 ZNF823 ZNF829 ZNF93 ZYX
